Paper: PMC13516796
Gene lists read by software from the paper's tables and supplementary files (Rummagene). Names were converted to human gene symbols, whatever the organism studied; row order is not kept.

Column: v1.xml-Table_2-Gene
Genes (5): LEPR, MC4R, POMC, PCSK1, LEP

Column: v1.xml-Table_3-Gene
Genes (9): ADRB2, MC4R, BDNF, FTO, APOA2, PPARG, LEP, ADIPOQ, FABP2
